Gene lists read by software from the paper's tables and supplementary files (Rummagene). Names were converted to human gene symbols, whatever the organism studied; row order is not kept.

Genes (68): NCOA1, FYB1, ALMS1, SATB1, RHBDF2, SRCIN1, SLC25A19, AMHR2, KIF23, MAP1S, GPD2, ANXA7, MRPS31, CHST15, ZYX, COL4A1, EPHA5, JMJD1C, EXOC5, DNAH10, PRTG, SPTBN5, DENND4A, RGS14, EPS15, ANKLE2, EHMT1, NOC3L, CCN4, ANK2, PLCE1, ILDR2, USF3, CRTAC1, EOMES, PARN, OTUD7A, SNX17, UMPS, STAG1, ERICH3, FBXO5, SLC11A2, MAGI1, RREB1, PTPRB, EPC1, ZNF644, NEDD4L, FAAP100, KAT6A, DENND4C, B4GALNT3, CDH9, COL1A2, ZNF516, COX7C, ORC2, TOR3A, WDR72, CDC5L, WDR62, MYB, SPAG17, ERCC6, TNRC6B, SRBD1, COL27A1
Column: membranes-12-00053.nxml--Protein_Name
Caption: among all treatment groups, with 52 up-regulated and 88 down-regulated proteins (Table 2 and **Table 3**)  Down-regulated proteins of EVs from TOCs treated with AIV, LPS, and polyI:C. Following differential expression filtering (abundance ratio ≥ 2-fold change and p-value < 0.05), 36, 54, and 52 proteins were found to be down-regulated in the AIV, LPS, and polyI:C treatment groups, respectivelyT-box_assoc domain-containing proteinEHMT1ANXA7EPC1LOC100857368; ZCCHC6ZNF644RGS14PLCE1ANKLE2CHST15UMPSSRBD1ZNF516TNRC6BMAP1SEXOC5FAAP100GARSSATB1ALMS1CRTAC1MAGI1PARNERCC6LOC107055115NEDD4LMYBWDR62ANK2KIF23LOC431235; CTRB2; LOC100859877; CTRB1FBXO5Uncharacterized proteinCOL4A1EOMESERICH3B4GALNT3RHOGLUSF3SERPINA1; SPIA1ZYXKAT6AEPS15C10H15orf42; TICRRCOX7CTOR3ASPTBN5ILDR2SPAG17SLC25A19LOC396151; OVSTPRTGORC2COL27A1WDR72GRIN2C; LOC431090RHBDF2HIST1H111L; HIST1H1CC1H12orf5; TIGARGIMAP7L5FYBDENND4AWISP1NCOA1STAG1SRCIN1EPHA5ZNF185LCDH9SNX17JMJD1CCOL1A2GPD2AMHR2CDC5LC5H11ORF9RREB1SLC11A2DNAH10PTPRBMRPS31NOC3LOTUD7ADENND4C

Paper: PMC8780788
